Paper: PMC8376451
Gene lists read by software from the paper's tables and supplementary files (Rummagene). Names were converted to human gene symbols, whatever the organism studied; row order is not kept.

Column: JO2021-9587084.nxml--Gene
Caption: the immunity-related genes was constructed using multifactor Cox analysis, with the results shown in **Table 1**  Coefficients of the five immune genes used to construct the risk signature, as identified from the multivariate Cox regression analysis in the TCGA cohortCCL13KIAA1429AQP9CCL21HAMP
Genes (5): HAMP, VIRMA, CCL13, CCL21, AQP9
